Gene lists read by software from the paper's tables and supplementary files (Rummagene). Names were converted to human gene symbols, whatever the organism studied; row order is not kept.

Genes (10): C7, COL12A1, COL1A1, COL1A2, GPI, GSN, HTRA1, STC2, THBS1, WDR1
Column: pone.0092974.s004.xlsx-Table_S3-Unnamed_2
Caption: their normalized spectral counts (fold change of at least 2 and p-value below 0.05) (**Table S3**)  List of extracellular proteins (IPA analysis).(XLSX)  Click here for additional data file

Genes (92): AARS1, ACTBL2, ACTN1, ACTN4, AHCY, AHNAK, ALDOA, ANXA1, ANXA2, ANXA5, BCAM, C7, CAD, CCT3, CLTC, COL12A1, COL1A1, COL1A2, EEF1A1, EEF1G, EIF4A1, ENO1, FLNA, FSCN1, GAPDHS, GDI2, GLUD1, GPI, GSN, H2AX, HNRNPA0, HNRNPA1, HNRNPAB, HNRNPUL1, HSP90AB1, HSPA5, HSPA8, HSPA9, HSPD1, HTRA1, IPO5, KHDRBS1, KRT18, KRT8, LDHA, LDHB, LMNA, MSN, MVP, MYH10, MYH9, NME1, NME2, NONO, NUCLEOLIN, P4HB, PGAM1, PGD, PGK1, PKM, PLS3, POTEI, PPIA, PPIB, PSAT1, PSMA2, PSMD2, RACK1, RAN, RPL3, RPL4, RPLP0, RPS3, RPS3A, RPS4X, RPSA, SSB, STC2, SYNCRIP, TARS1, THBS1, TKTL2, TPI1, TUBA3E, TUBA4A, TUBA8, TUBB2B, TUBB4B, UBA1, VCP, WDR1, YWHAB
Column: pone.0092974.s003.xlsx-Table_S2-Unnamed_2
Caption: to 1,628 peptide sequences pointing at the presence of 127 proteins from zebra fish. **Table S2**  List of MS/MS-identified proteins from Zebrafish.(XLSX)  Click here for additional data file

Paper: PMC3965492
